Paper: PMC4585454
Source: Rummagene, which extracts columns of genes from supplementary tables. Genes are given as human symbols even where the study used another organism, and not in the table's order.

Column: mgg30003-0459-sd1.xlsx-Supp_Table_S2_Gene_list-Supp_Table_S2_Gene_list_in_multi-gene_panel
Caption: by the 3500 Genetic Analyzer (Applied Biosystems, Tokyo, Japan). Primer sequences are provided in **Table S1**
Genes (24): APC, MSH2, CHEK2, CDH1, BARD1, TP53, MUTYH, RAD50, NBN, EPCAM, CDKN2A, CDK4, MSH6, MRE11, RAD51C, BRIP1, PTEN, PMS2, MLH1, SMAD4, RAD51D, ATM, BMPR1A, PALB2

Column: mgg30003-0459-sd1.xlsx-Supp_Table_S5_Mutation-Unnamed_1
Caption: by the 3500 Genetic Analyzer (Applied Biosystems, Tokyo, Japan). Primer sequences are provided in **Table S1**
Genes (5): BRCA1, ATM, BRCA2, MRE11, MSH6
